Paper: PMC7498502
Source: Rummagene, which extracts columns of genes from supplementary tables. Genes are given as human symbols even where the study used another organism, and not in the table's order.

Column: 401_2020_2204_MOESM1_ESM.docx-1-Target
Caption: Supplementary material 1 (DOCX 34 kb)
Genes (5): B2M, GAPDH, IFNG, IL10, IL6
